Source: Rummagene, which extracts columns of genes from supplementary tables. Genes are given as human symbols even where the study used another organism, and not in the table's order.

Genes (16): RPS25 RPS29 FAU RPS15 RPS17 RPS24 RPS28 RPS27 RPS21 RPS20 HTR1E RPS19 RPS16 RPS23 RPS26 RPS18
Column: RA-015-D5RA07072D-s001.pdf-1-S14

Paper: PMC12703700
